Paper: PMC10839644
Gene lists read by software from the paper's tables and supplementary files (Rummagene). Names were converted to human gene symbols, whatever the organism studied; row order is not kept.

Column: mmc2.xlsx-Table_S4-Gene_Id
Genes (105): TFRC VCPIP1 NFE2L2 SLC16A1 JMY SPATA2 CSTB RPL5 EPPK1 SAT1 ADAMTS13 ADPRHL1 JAKMIP1 EEF1A1 RPL21 NUP153 BACH1 EIF4ENIF1 CEL PNRC1 RSF1 REPS1 LBH NEFL NRBP2 CREBL2 HNRNPAB REXO2 TSC1 SUOX SERINC3 NDUFAF8 GFI1B FEM1A EEF2 SLC25A37 NOL12 RANGAP1 TMX1 ADD1 HIVEP2 FOXO3 USP38 MAPK6 ERRFI1 COX6A1 FNIP1 CABLES2 EFNB1 SELENOK TNS1 SYNM CTSH UBE2R2 FBXO32 BCOR PFKFB3 EPAS1 ANKRD11 POLR2A MINDY2 MED31 RPSA FBXO7 NAPA KLF3 PSMD5 KDM7A PPM1F MSL3 TPT1 GTF2A1 SLC29A1 JADE1 CHCHD10 TIMM17A TMED4 ITPKA AK2 P4HA1 BOD1L1 FAM53A JMJD6 PPIG UBE2D2 RPL6 RB1 EPB41 FTH1 BCL2L13 ITM2A CDC37 RNF7 PDCD10 PSMD6 TMEM50A SPTAN1 ZNF292 VEZF1 ADGRF5 RAB44 ANKRD54 NECAP1 SLC35B2 TAOK3

Column: mmc2.xlsx-Table_S5-Gene_Id
Genes (417): DENND6B CIB1 CSF2RB SENP6 RASGEF1A PITHD1 PLCB4 TCP11L2 PHPT1 DHPS HMOX2 HPSE PDS5A SLC7A1 ITGA6 RPS2 RASA3 TRAPPC2L CCDC86 RNF31 AKAP9 VMA22 MYLK HSD17B10 PPM1E INTS6 MPL PPT2 OTUD5 THOC6 CLDN5 ZFAND2B MAPK9 ACAP1 BSG TLN1 ATXN7L1 SCML2 TPM1 ECHS1 USP21 TDRD12 WDR13 EMC6 PRELID1 ITGA2 NAB1 RPS5 GATA2 MCRS1 PITPNC1 RACK1 TBC1D10A CAMSAP2 VPS4A F13A1 DIAPH2 PTPN1 EPS15L1 LMAN2 UBTD1 VCL DOP1B CHCHD10 DGCR6L SCNM1 UBE2S LUC7L3 TASOR MOGS NDUFB10 OSGEP RPS9 EML1 FGD6 CLCN7 KEAP1 NFKBIB NOB1 NDUFA1 PSMD13 ARHGAP25 DGKQ USP18 GP9 IBTK ENTR1 CNST SVIL ABHD17A ENPP3 MARK2 ELP5 COX6A1 MORN4 SCYL1 GDA INVS ETNK1 STRIP1 MRPL9 UBALD1 PRPF38B JUND CISH PIK3CD MYOF EIF2B4 SDHAF2 FASTK PCDH9 PRPF4 SHROOM2 HTRA2 ATP2A2 SMCHD1 PDE4B RNF213 PTPRC NYAP1 SRXN1 NDUFS8 PRPF31 RPS4X NAXE RPL11 RGS18 EEF1G RABL2A DMAC1 MCRIP1 CDK10 DENND4A ATP6V1F HSPBP1 TTC38 DCTN1 ECH1 TRIM2 DEDD ADPRHL1 PPP1R14B FLNB SYNE1 INF2 HERC2 FYB1 PFDN2 DDX56 NAA10 NDUFB7 FLNA ABCC5 CLTA MRPS18B KCNK12 SLC18A2 LYSMD1 GAB3 NLRC5 NT5DC3 SLC5A1 ATP2A3 BAZ1A MAPK8IP3 PSMB6 SYTL2 RNF215 PPP1R11 ANKRD12 GMPPB CCDC142 RRS1 TMCC3 TAF11 GPATCH3 DMXL2 ITGB1 EXD2 NPLOC4 MED11 HYCC1 P2RY1 RBPMS2 RPS28 PEAR1 ACSBG1 SRC PLXNB2 PGAM1 TRIM25 MVD PMP22 RAB13 PLPP2 EIF5A EEA1 JTB SNX9 TMOD4 TET2 FHIP1B TFPI RPL18 PIK3C3 ACTB RIGI RPL19 CCNG2 IFT81 TSPAN14 HSP90AB1 MYCT1 APOLD1 TET1 MEA1 TMEM115 FKBP8 PLCG2 TFCP2L1 EMC4 TMEM223 KCTD5 LSM8 NDUFV1 SNAPIN KMT2C MAP4K4 RIPOR1 NOCT VPS28 FCN2 TBXAS1 RPL26L1 USP46 SPAG7 DSE MYH9 ANO5 SEMA3F HACD4 SLK ITPR2 EIF4EBP2 KIAA1210 ESAM LUZP1 APC BORCS6 DNALI1 OTUD7B IKZF2 RPL13A SDHB ZNF831 DGKD MTCH2 SRGN CEP290 RPL4 SLC35B1 ZMYND8 ITGAV NDUFA7 RPL8 TTYH3 CTDNEP1 STAT1 STK25 ELOF1 MYCBP2 RPS3 EMILIN2 RAD50 ZFYVE27 F8 HAX1 RSAD2 GK5 NIPBL FKBP2 FNDC3A FBXO46 GLIPR2 RPL10 PHF3 ZNF513 DNAJC30 STX5 VPS13A LIMS1 ABCA1 CDC20 RANBP3 NUMB UNC13C THOC2 SORBS1 DOHH FAM3A ROCK2 DDC EIF2AK2 ARMC5 NECAP2 INTS5 TANGO6 EIF3F RPL37 TRANK1 ANKRD28 PALMD NUDT16L1 HTR2A CRELD1 TRAM2 IDH3B TRIT1 ALKBH7 PTPRJ MAPRE2 CSRP1 SLC44A5 RUNDC1 PYURF UNC119 MRPS16 RAI14 PRDX4 RPL10A MRPS12 DNAJC14 WDR45 ZYX NOL9 UPF2 VAV3 NR4A3 PDE3B PRCC FLT4 NDUFAF8 RPL23 MAGOH SIRT6 SPTBN1 ACTN1 STXBP5 NABP2 ARL16 MSN DNAJB11 SLC39A13 TECPR2 MARS1 TRIM65 RPS18 TIMM29 NDUFS2 ADCY6 INPP5F DNMT3B ZNFX1 ITGB3 NIP7 TIMP3 FRMD4B NFRKB PLAG1 SNAPC2 TANC1 SOX6 ABCA5 MMP15 ZFPL1 TPM2 LCP2 SLC6A4 CAMK2D HIVEP2 GRK6 SLC4A11 LAMTOR4 EIF2AK3 SYNGR2 TLCD1 B4GALT3 CDC42SE1 WBP1 SYTL3 UTP14A ZC3H10 FAM171A2 GUCY1A1 RAD23A NRP1 LRRFIP1 DDX17 STX11 TIMM10B UFC1 MGA TTC3 HIF1A GUCY1B1 NUDT18 ITPRID2 MYO5A GADD45A RICTOR EIF3G PDLIM5 INSR RPS16 PPP1R3B TRPM7 PEBP1

Column: mmc2.xlsx-Table_S6-Gene_Id
Genes (344): SAMHD1 CST7 CDC20 SLC18A2 CKS2 ITGA2 FHL3 EFNA5 EIF2AK3 ZNF142 MED12 PLEC FLT4 PHF11 IL7R DCTN2 CD63 FAM78B BCL2L13 CLDN5 HSPA9 GPATCH8 FGFR4 SNX9 INTS1 ARHGAP45 GPR17 FAM234A ZNF638 ATG9A USP30 IFIH1 ITGA6 GAPDH DOCK10 XPO5 SORBS1 WDR7 HTR1B ILK CTSB MTMR3 DNAJB4 FAM53B ENG RFX7 PPM1H ARHGAP25 MAST2 PLXNB2 WRN PLCB4 PRKCB EPB42 LYN IFT81 CNST CITED4 MYL6 ESAM ARRDC2 TPH1 ERO1A PPP4R1 NHERF1 SHROOM2 ZYX ITPR2 NOCT CEP131 APLP2 NT5DC3 ACTB DOCK1 VAV3 ALDOC CAMK2D SLC44A5 IRAG2 EGLN1 DKC1 HDAC5 RSU1 FHL1 CHN2 KMT2D SRC SUCO MYLK PDLIM1 TPM2 RGS18 DUSP15 PRRC2C TBXAS1 TTYH3 TNK2 ADAM33 BOD1L1 SPEN SPECC1 RAP1B ARL14 UNK RAD50 ACAP1 RC3H1 MICAL2 FGD6 DCAF10 SPATS2L ASH1L PRPSAP1 GALNS BOK TANGO6 TNRC6B NCOA7 PRIMPOL RC3H2 PTK2 CEP85L TRIM59 SELENOP ACTN1 PPP1R21 BIN2 SMG6 PRKDC FNIP1 RGS4 ASAP2 UTP14A ACSL4 FRMD4B PDCD11 RAC2 RGS19 MBNL1 MSN TSPAN14 RASGEF1A TSC2 TMCC3 HPSE APC PURG BDP1 OTUD1 CD151 POPDC3 PIEZO1 MAPRE2 FLNB TRPC3 PHACTR4 MYL9 DCTN1 PGM2L1 RBMS1 YEATS2 PLBD1 DPP7 PPP3CA SHE FOXJ1 MYOF AFF4 NPHP3 RABGAP1L VPS53 ANKS1A CEP350 HIF1A RUNDC3A TSPAN9 GAB3 FHOD1 FAM171A2 SYNE1 DIPK2B TSPAN2 VCL ARID3A NCAPD2 ARHGDIB DENND4A IDH3B ADCY6 SLC9A5 GUCY1A1 INVS DPP8 ARHGEF1 AMDHD2 SCAF4 CDC42EP1 P2RY1 JAK2 ENPP4 DEPDC5 SVIL MIS18BP1 CD74 PPP1R10 SLC4A4 PHF12 PCDH9 TASOR PHLDB1 ITGB1 PMP22 MAP3K13 DGKD PURB AAK1 ANO5 HYCC1 PPM1E USP31 SEPTIN12 DIAPH2 TIMP3 SEC14L5 CCNG2 ATXN1L ATP2A2 PTPRJ UBR4 MYCT1 UBASH3B GSN CREB3 FASN MED1 F2RL2 FLI1 BAZ2A LRIG2 DSE FMNL1 ANKRD11 SCNN1G DMXL2 ANKRD17 CLTA KIAA1210 CNOT12 FYB1 GAS7 SH3BGRL YWHAQ ARHGEF2 YWHAH ARPC1B GP9 GAPVD1 SETD5 MKNK2 SOCS2 PITPNC1 IHO1 OGFR GUCY1B1 SCRIB ERLIN2 CARS1 TMSB4X SYTL3 HSPA2 MPL COIL VPS33B PRKCQ NMI PTPN14 ATP1A1 CCDC142 POLQ AFAP1 SETD2 IFI35 PTPRC LAPTM5 IKZF4 PDLIM5 RRP12 INF2 PDE4B ADORA2A DUSP7 LIMS1 ABCA5 P2RY8 UNC13C SIN3B DDC ZFYVE26 TMC7 SMCR8 SLC51A B4GALT1 SLA MICAL1 HTR2A RAB11A SAP130 ZFP91 KLF2 BRD2 IQGAP1 FNDC3A TCF3 CSF2RB NYAP1 DENND2A MACF1 ZBTB37 NLRC5 HEMGN RASA3 NRP1 KSR1 LRRFIP1 SYTL2 PBRM1 HACD4 MTOR SRGAP3 TMEM201 DSTYK ABCC2 ADGRG1 DOT1L PRKD1 XPO6 LRRK1 ASXL1 TBC1D14 GNAI2 GTPBP2 SLC9A7 CSRP1 UBE2O
